Paper: PMC9889979
Gene lists read by software from the paper's tables and supplementary files (Rummagene). Names were converted to human gene symbols, whatever the organism studied; row order is not kept.

Column: Table_1.xlsx-Sheet1-Unnamed_1
Caption: explore the composition of immune microenvironment in plaques, RNA sequencing data from plaques of **3**  Click here for additional data file
Genes (14): CCR7, CD14, CD19, CD1C, CD33, CD34, CD4, CD86, CD8A, CXCR3, IL3RA, ITGAX, PECAM1, PTPRC

Column: Table_1.xlsx-Sheet1-Unnamed_3
Caption: explore the composition of immune microenvironment in plaques, RNA sequencing data from plaques of **3**  Click here for additional data file
Genes (11): CD163, CD24, CD68, CD80, FCGR1A, FUT4, IFNG, IL7R, LAG3, MRC1, NCAM1
